Paper: PMC9492886
Source: Rummagene, which extracts columns of genes from supplementary tables. Genes are given as human symbols even where the study used another organism, and not in the table's order.

Column: Table1.XLSX-EBV_B-lymphoma_RNA-seq_data-Unnamed_0
Caption: Click here for additional data file
Genes (108): COL4A5, ATP6V0D2, SYT6, COL5A2, SLC2A4, TENM4, CHODL, ARL4C, INCA1, RASGRP2, CAV1, NRP2, KCNH2, LGALS3BP, WNT1, ZFR2, PLAUR, WNT10A, PIK3R3, NT5E, IFI27, ITGA10, MAP7, FZD2, VPREB3, WNT2, TTLL9, SCART1, SRPK3, NKD2, EED, ADCY5, MMP19, PDE4D, CLDN23, WNT5B, PODXL, GDPD5, SELL, PDK4, VCAM1, GPR160, CCDC73, COL7A1, CDK2, RAB3A, SATB1, PRC1, CDH11, COL4A6, SLC13A3, COL6A1, LRP3, CRABP2, COL5A3, MMP24, TCF3, TNFRSF25, FCRL3, COL22A1, GPR15, AFAP1L2, CLEC18B, S100A13, WNT9B, TEKT4, UPK3B, LTBP1, SEMG1, ESRRB, CDK5R2, CDH17, PDE1C, ITGA5, SCARF2, HIP1R, WNT5A, IFI27L2, FGFR1, PERP, PCDH15, SMAD1, FGFRL1, IGF1R, IGF1, DENND1B, NSG1, MEGF6, KCNIP3, MYO10, CLEC11A, BMI1, PTPRM, CDK3, LEF1, CACNG6, TSPAN15, GPC2, CYP26A1, IGLL5, ALDH1L1, NLK, RBP1, ACVR1, DLL4, CD200R1, COL9A3, KEL
